Gene lists read by software from the paper's tables and supplementary files (Rummagene). Names were converted to human gene symbols, whatever the organism studied; row order is not kept.

Genes (8): APP, DSCAM, DYRK1A, KCNJ6, RCAN1, SIM2, SOD1, SYNJ1
Column: v1.xml-Table_1-Hsa21_genes

Paper: PMC3434300
